Gene lists read by software from the paper's tables and supplementary files (Rummagene). Names were converted to human gene symbols, whatever the organism studied; row order is not kept.

Genes (20): APP ATP5PO CLU CTSL DNAJB11 ENO3 ETFA HINT2 LDLR MFGE8 OXCT1 PCCB PRDX3 RCN2 SDC4 SDHB SQOR SUCLG1 TFAM TMSB10
Column: pone.0110647.pdf-2-Gene_symbol

Genes (22): ADAMTS1 ALG2 ATP5F1E ATP5ME CCL5 CHTOP COX6B1 DAZAP1 EIF2AK2 FGL2 GRN IFIH1 ITM2B LIPG NDUFAB1 OAS1 PTBP3 RIGI RSAD2 SERPINE2 TGFBI TUBB2B
Column: pone.0110647.pdf-3-Gene_symbol

Genes (25): AKR1C4 ALDH2 ANXA1 ATP5MC1 CCL2 CLDN4 CRYAB CXCL16 ECH1 GALNS GPI HSP90AA1 HSP90AB1 KRT2 NUCKS1 PECR PLG PPIA PRDX6 PTPN1 RDX TGFB1 TPI1 TPM1 TPM3
Column: pone.0110647.pdf-4-Gene_symbol

Genes (17): ACY1 APEH DBI DDT FABP3 FDPS LDHB MACROH2A1 PPP1CB PRDX2 RBMX RPL14 RPS26 SCARB1 SQLE STAT3 TPM2
Column: pone.0110647.pdf-5-Gene_symbol

Paper: PMC4204940
